Paper: PMC7483777
Source: Rummagene, which extracts columns of genes from supplementary tables. Genes are given as human symbols even where the study used another organism, and not in the table's order.

Column: v1.xml-Table_1-Activator
Genes (11): SKP2 PTEN SOX2 MCL1 PAX3 SPOP STIL BANP CENPA BRAF WWP2
